Paper: PMC11972508
Gene lists read by software from the paper's tables and supplementary files (Rummagene). Names were converted to human gene symbols, whatever the organism studied; row order is not kept.

Column: 12905_2025_Article_3697.nxml-Table_1-exposure; 12905_2025_Article_3697.nxml-Table_2-exposure; 12905_2025_Article_3697.nxml-Table_3-exposure; 12905_2025_Article_3697.nxml-Table_4-exposure
Genes (17): CENPE, CFD, ECT2, FBXO5, GALNT12, HMMR, IER3, MKI67, NDC80, PARPBP, PRIM1, RLN2, RMI1, STIL, STMN1, TYMS, VRK1
